Source: Rummagene, which extracts columns of genes from supplementary tables. Genes are given as human symbols even where the study used another organism, and not in the table's order.

Genes (100): AIF1, ARHGAP15, C1QA, C1QB, CCL5, CCR1, CCR2, CCR7, CD163, CD2, CD3D, CD48, CD53, CD74, CORO1A, CSF2RB, CXCL10, CXCL11, CXCL9, DOCK2, FCER1G, FGL2, GBP1, GMFG, GZMA, GZMK, HCK, HCLS1, HFE, HLA-A, HLA-B, HLA-C, HLA-DMA, HLA-DMB, HLA-DOA, HLA-DOB, HLA-DPA1, HLA-DPB1, HLA-DQA1, HLA-DQA2, HLA-DQB1, HLA-DQB2, HLA-DRA, HLA-DRB1, HLA-DRB3, HLA-DRB4, HLA-DRB5, HLA-E, HLA-F, HLA-G, IFI30, IFI44, IFI44L, IFIT1, IFIT3, IGDCC3, IGSF1, IGSF11, IGSF21, IGSF22, IGSF5, IGSF6, IGSF8, IL10RA, IL2RG, IL7R, INPP5D, IRF8, ISLR2, ITGB2, KLRK1, LAIR1, LAPTM5, LCK, LST1, MNDA, MS4A4A, MS4A6A, MX1, OAS1, OAS2, OAS3, PIK3CD, PTPRC, RAC2, RNASE6, RSAD2, SAMSN1, SELL, SELPLG, SH2D1A, SLA, SLAMF1, SLC7A7, SLCO2B1, STAT1, STAT4, TAP1, TFEC, TYROBP
Column: 12974_2018_1187_MOESM7_ESM.xlsx-Sheet1-Genes
Caption: The detailed specific biomarkers of each immune cell type are listed in Additional file **7**  Table S4. Metagenes and corresponding genes in each metagene. (XLSX 10 kb)

Genes (16): ADGRE2, ARG1, CD14, CD163, CD33, CD3E, CD4, CD8A, CEACAM8, CLEC10A, CSF1R, ELANE, FOXP3, MRC1, MSR1, NCAM1
Column: 12974_2018_1187_MOESM6_ESM.xlsx-Sheet1-biomarker
Caption: in total that act as surrogate markers of different immune cell types (Additional file **6**)  Table S3. Biomarkers of each immune cell type. (XLSX 9 kb)

Genes (228): ACP3, AIF1, ALOX5, ANXA1, ANXA2, APOBEC3G, AQP9, ARHGAP9, ARPC1B, ATP6AP2, B4GALT1, BATF, BCL10, BCL3, BIN2, BIRC3, C1QA, C1R, C1RL, C1S, C3, C5AR1, CAPZA1, CAPZA2, CARD9, CASP4, CCL2, CCL20, CCL26, CCL7, CCR1, CCR2, CD226, CD300A, CD300C, CD300E, CD300LF, CD47, CD55, CD58, CD7, CFB, CFH, CFI, CGAS, CHI3L1, CLCF1, CLEC2B, CLEC4A, CLEC5A, CLEC7A, CMTM6, CORO1A, CREG1, CST7, CSTB, CTSB, CTSC, CTSD, CTSS, CTSZ, CXADR, CXCL1, CXCL14, CXCL5, CXCL6, CYBB, CYSTM1, DOK3, DUSP3, FABP5, FCER1G, FCGR2A, FCGR3B, FPR1, FPR2, FTH1, FTL, FUCA1, GAPT, GCA, GCH1, GLA, GLIPR1, GMFG, GNS, GPR65, GPR84, GZMA, GZMB, HAMP, HAVCR2, HCST, HEBP2, HEXB, HK3, HMOX1, HSP90B1, HSPA6, ICAM1, IFI30, IFITM2, IFNGR2, IL10, IL10RB, IL12RB1, IL18, IL1A, IL1R1, IL1RN, IL23A, IL2RA, IL2RG, IL32, IL4R, IL6, IL7R, IRF1, ISG20, ITGAX, ITGB2, ITGB7, JAK3, KCNN4, LAIR1, LAIR2, LCP1, LCP2, LIF, LILRA6, LILRB1, LILRB3, LPXN, LRG1, LST1, LTF, LY75, LY96, LYN, LYZ, MARCO, MICB, MNDA, MR1, MYO1G, NCF1, NCF4, NFAM1, NMI, NOD1, NOD2, NPC2, OSM, OSTF1, PAWR, PDCD1LG2, PI3, PIK3AP1, PIK3CD, PIK3R6, PILRA, PLAUR, PLCG2, PLSCR1, PRDX6, PRF1, PSMC2, PTGER4, PTPRC, PTX3, PYCARD, RAB27A, RAC2, RAP2B, RARRES2, RELB, RIPK3, RNASE2, RNASE3, RNASET2, RNF135, RPS6KA3, S100A11, S100A9, SAA1, SAMSN1, SASH3, SECTM1, SERPINA1, SERPINB9, SERPING1, SIGLEC5, SIGLEC7, SIGLEC9, SKAP2, SLC11A1, SLC2A3, SLPI, SOCS1, SOCS3, SP100, STBD1, SWAP70, TCIRG1, TEC, THBS1, THEMIS2, TLR1, TLR2, TLR8, TNFRSF10C, TNFRSF10D, TNFRSF11B, TNFRSF14, TNFRSF1A, TNFRSF1B, TNFSF10, TNFSF13, TNFSF14, TREM1, TREML2, TRIM38, TYROBP, UBD, ULBP2, VAMP8, VSIG4, WAS
Column: 12974_2018_1187_MOESM4_ESM.xlsx-CGGA-positive_related-S100A8
Caption: dataset were defined. A detailed list of these genes is shown in Additional file **4**  Table S2. Significant immune response-related gene. (XLSX 17 kb)

Genes (5): DLL1, MYO10, PTPRS, RFTN2, TCF12
Column: 12974_2018_1187_MOESM4_ESM.xlsx-CGGA-negative_related-NOTCH1
Caption: dataset were defined. A detailed list of these genes is shown in Additional file **4**  Table S2. Significant immune response-related gene. (XLSX 17 kb)

Genes (290): ACP3, ACTB, ACTR3, ADGRE1, ADGRE2, AIF1, ALOX5, ANXA1, ANXA2, APOBEC3C, APOBEC3D, APOBEC3F, APOBEC3G, ARHGAP9, ARPC1B, ARPC2, ARPC5, B2M, B4GALT1, BATF, BCL10, BCL3, BST1, BST2, BTK, C1QA, C1QB, C1QC, C1R, C1S, C5AR1, CAP1, CAPZA1, CASP1, CASP4, CASP8, CCL2, CCL20, CCL7, CCR1, CCR2, CCR5, CD14, CD164, CD180, CD200R1, CD226, CD276, CD300A, CD300C, CD300LB, CD300LF, CD33, CD3D, CD4, CD40, CD48, CD53, CD58, CD63, CD68, CD74, CD80, CD86, CD93, CD96, CDC42, CEBPB, CFB, CFI, CGAS, CHI3L1, CIITA, CLCF1, CLEC12A, CLEC2B, CLEC4A, CLEC5A, CLEC7A, CMTM6, COL1A1, COL3A1, CST7, CTSB, CTSC, CTSL, CTSS, CTSZ, CXCL10, CYBA, CYBB, DDOST, DOK3, ELF4, ERP44, FADD, FCER1G, FCGR1A, FCGR2A, FCGR2B, FCGR2C, FCGR3A, FCGRT, FES, FGL2, FPR1, FPR2, FPR3, FTL, FUCA1, GAPT, GBP1, GBP2, GBP5, GCH1, GLA, GLB1, GLIPR1, GMFG, GPR183, GPR65, GPR84, GPX1, GRN, GSDMD, GUSB, GZMA, H2BC12, HAMP, HAVCR2, HCK, HCST, HEBP2, HEXB, HFE, HK3, HLA-B, HLA-DMA, HLA-DMB, HLA-DOA, HLA-DPA1, HLA-DPB1, HLA-DRA, HLA-DRB1, HMOX1, HSPA6, ICAM1, IDO1, IFI16, IFI30, IFITM2, IFNGR2, IKBKE, IL10, IL10RB, IL15, IL18, IL1RN, IL2RA, IL2RG, IL4R, IL6, IQGAP1, IRAK4, IRF1, ITGB1, ITGB2, ITK, JAK3, KDELR1, KYNU, LAIR1, LAT2, LCP1, LCP2, LGALS9, LIF, LILRA5, LILRA6, LILRB1, LILRB2, LILRB3, LPXN, LRG1, LST1, LTF, LY86, LY96, LYN, LYZ, MAN2B1, MCEMP1, MICB, MILR1, MR1, MX2, MYD88, MYO1G, NCF1, NCF2, NCF4, NCKAP1L, NFAM1, NLRC4, NMI, NOD1, NPC2, OSCAR, PARP9, PDCD1LG2, PECAM1, PGM2, PI3, PIK3AP1, PIK3R6, PLA2G2A, PLAC8, PLAU, PLAUR, PLSCR1, PROS1, PSMA5, PSMC2, PTGER4, PTPN22, PTPN6, PTPRC, PTX3, PYCARD, PYGL, RAB27A, RAC2, RAP1A, RAP1B, RAP2B, RELB, RIOK3, RIPK1, RIPK3, RNASE2, RNASE3, RNASE6, RNASET2, RNF135, RUNX1, S100A8, S100A9, SAA1, SAMSN1, SASH3, SECTM1, SERPINA1, SERPING1, SHC1, SIGLEC7, SIGLEC9, SIT1, SLA, SLAMF1, SLAMF6, SLC11A1, SNAP23, SOCS3, SP100, SPPL2A, STING1, STXBP2, TBC1D10C, TCIRG1, THEMIS2, TIPE2, TLR1, TLR8, TNFAIP3, TNFRSF11B, TNFRSF14, TNFRSF1A, TNFRSF1B, TNFSF12-TNFSF13, TNFSF14, TNFSF8, TREM1, TREML2, TRIM38, TXNDC5, TYROBP, UNC93B1, VAMP8, VSIG4, XBP1
Column: 12974_2018_1187_MOESM4_ESM.xlsx-TCGA-positive_related-S100A11
Caption: dataset were defined. A detailed list of these genes is shown in Additional file **4**  Table S2. Significant immune response-related gene. (XLSX 17 kb)

Genes (15): ALDOC, ATP6V0A1, ATP8A1, BCR, BTRC, CYFIP2, DYNC1H1, GTPBP1, MYO10, NCAM1, OTUD7A, PLA2G6, SPTAN1, SYNGR1, TNK2
Column: 12974_2018_1187_MOESM4_ESM.xlsx-TCGA-negative_related-TAB1
Caption: dataset were defined. A detailed list of these genes is shown in Additional file **4**  Table S2. Significant immune response-related gene. (XLSX 17 kb)

Genes (1903): A1BG, A2M, ABCA13, ABCE1, ABI1, ABL1, ABL2, ABR, ACAA1, ACKR2, ACKR4, ACLY, ACOD1, ACP3, ACTB, ACTG1, ACTR10, ACTR1B, ACTR2, ACTR3, ADA, ADA2, ADAM10, ADAM15, ADAM17, ADAM8, ADAMDEC1, ADAMTS13, ADAR, ADARB1, ADCYAP1, ADGRE1, ADGRE2, ADGRE3, ADGRG3, ADORA2B, AGA, AGER, AGL, AGPAT2, AHCY, AHSG, AICDA, AIF1, AIM2, AIRE, AKAP8, AKIRIN2, ALAD, ALCAM, ALDH3B1, ALDOA, ALDOC, ALOX15, ALOX5, AMBP, AMPD3, ANGPT1, ANKHD1, ANKHD1-EIF4EBP3, ANKRD17, ANO6, ANPEP, ANXA1, ANXA2, ANXA3, AOC1, AP1G1, AP1M1, AP2A2, APAF1, APBB1IP, APCS, APEH, APLF, APLN, APOA1, APOA2, APOA4, APOB, APOBEC3A, APOBEC3B, APOBEC3C, APOBEC3D, APOBEC3F, APOBEC3G, APOBEC3H, APOL1, APP, APRT, AQP4, AQP9, ARG1, ARG2, ARHGAP45, ARHGAP9, ARHGEF2, ARID5A, ARL8A, ARMC8, ARPC1A, ARPC1B, ARPC2, ARPC3, ARPC4, ARPC5, ARRB2, ARSA, ARSB, ASAH1, ATAD3B, ATAD5, ATG12, ATG5, ATG7, ATOX1, ATP11A, ATP11B, ATP6AP2, ATP6V0A1, ATP6V0A2, ATP6V0C, ATP6V1D, ATP7A, ATP8A1, ATP8B4, AXL, AZU1, B2M, B4GALT1, BAG6, BAIAP2, BATF, BAX, BCAR1, BCL10, BCL2, BCL3, BCL6, BCL6B, BCR, BIN2, BIRC2, BIRC3, BLK, BLNK, BMP6, BMPR1A, BMX, BPI, BPIFA1, BPIFA2, BPIFB1, BPIFB2, BPIFB3, BRAF, BRI3, BRK1, BST1, BST2, BTK, BTLA, BTN3A1, BTN3A2, BTN3A3, BTNL8, BTRC, C1QA, C1QB, C1QBP, C1QC, C1R, C1RL, C1S, C1orf35, C2, C3, C3AR1, C4A, C4B, C4BPA, C4BPB, C5, C5AR1, C5AR2, C6, C6orf120, C7, C8A, C8B, C8G, C9, CAB39, CACNA1F, CACNB3, CACTIN, CADM1, CALCOCO2, CALML5, CAMK2A, CAMK2B, CAMK2D, CAMK2G, CAMK4, CAMP, CAND1, CANT1, CAP1, CAPN1, CAPZA1, CAPZA2, CARD11, CARD9, CASP1, CASP4, CASP8, CAT, CAV1, CBFB, CBL, CCL1, CCL11, CCL13, CCL14, CCL15, CCL16, CCL17, CCL18, CCL19, CCL2, CCL20, CCL21, CCL22, CCL23, CCL24, CCL25, CCL26, CCL27, CCL28, CCL3, CCL3L1, CCL4, CCL4L1, CCL5, CCL7, CCL8, CCR1, CCR10, CCR2, CCR4, CCR5, CCR6, CCR7, CCR8, CCR9, CCT2, CCT8, CD14, CD160, CD164, CD177, CD180, CD19, CD1A, CD1B, CD1C, CD1D, CD1E, CD200, CD200R1, CD209, CD226, CD24, CD244, CD247, CD27, CD274, CD276, CD28, CD300A, CD300C, CD300E, CD300LB, CD300LD, CD300LF, CD300LG, CD33, CD34, CD36, CD38, CD3D, CD3E, CD3G, CD4, CD40, CD40LG, CD44, CD46, CD47, CD48, CD53, CD55, CD58, CD59, CD6, CD63, CD68, CD7, CD70, CD74, CD79A, CD79B, CD80, CD81, CD83, CD84, CD86, CD8A, CD8B, CD8B2, CD93, CD96, CD99, CDA, CDC37, CDC42, CDC50A, CDH17, CDK13, CEACAM1, CEACAM3, CEACAM6, CEACAM8, CEBPB, CEBPG, CEP290, CERT1, CFB, CFD, CFH, CFHR1, CFHR2, CFHR4, CFHR5, CFI, CFP, CGAS, CHGA, CHI3L1, CHIA, CHID1, CHIT1, CHRNB4, CHST4, CHUK, CIITA, CITED1, CKAP4, CLC, CLCF1, CLDN1, CLEC10A, CLEC12A, CLEC12B, CLEC2A, CLEC2B, CLEC2D, CLEC4A, CLEC4C, CLEC4D, CLEC4E, CLEC4G, CLEC4M, CLEC5A, CLEC6A, CLEC7A, CLNK, CLU, CMKLR1, CMTM3, CMTM6, CNIH1, CNN2, CNOT7, CNPY3, CNR1, CNR2, COCH, COL17A1, COL1A1, COL1A2, COL2A1, COL3A1, COLEC10, COLEC11, COLEC12, COMMD3, COMMD9, COPB1, CORO1A, COTL1, CPB2, CPLX2, CPN1, CPN2, CPNE1, CPNE3, CPPED1, CR1, CR2, CRACR2A, CRCP, CREBBP, CREG1, CRHR1, CRIP1, CRIPTO, CRISP3, CRISPLD2, CRK, CRTAM, CSF1, CSF1R, CSF2, CSF3, CSK, CSNK2B, CST3, CST7, CST9, CSTB, CTLA4, CTSA, CTSB, CTSC, CTSD, CTSG, CTSH, CTSK, CTSL, CTSS, CTSW, CTSZ, CUEDC2, CUL1, CX3CL1, CX3CR1, CXADR, CXCL1, CXCL10, CXCL11, CXCL12, CXCL13, CXCL14, CXCL16, CXCL2, CXCL3, CXCL5, CXCL6, CXCL8, CXCL9, CXCR1, CXCR2, CXCR5, CYB5R3, CYBA, CYBB, CYFIP1, CYFIP2, CYLD, CYP11B1, CYP27B1, CYRIB, CYSLTR1, CYSLTR2, CYSTM1, DAB2IP, DAPK1, DAPK3, DBNL, DCD, DCLRE1C, DCST1, DDOST, DDX3X, DDX60, DEFA1, DEFA3, DEFA4, DEFA5, DEFA6, DEFB1, DEFB103A, DEFB104A, DEFB105A, DEFB106A, DEFB107A, DEFB108B, DEFB110, DEFB112, DEFB113, DEFB114, DEFB115, DEFB116, DEFB118, DEFB119, DEFB121, DEFB123, DEFB124, DEFB125, DEFB126, DEFB127, DEFB128, DEFB129, DEFB131A, DEFB131B, DEFB132, DEFB134, DEFB135, DEFB4A, DEGS1, DENND1B, DERA, DGAT1, DHX58, DHX9, DIAPH1, DLG1, DLL1, DMBT1, DNAJC13, DNAJC3, DNAJC5, DNASE1L1, DOCK1, DOCK10, DOCK11, DOCK2, DOK3, DPP7, DPP8, DRD2, DSC1, DSG1, DSN1, DSP, DUSP10, DUSP22, DUSP3, DYNC1H1, DYNC1LI1, DYNLL1, DYNLT1, EBI3, ECM1, ECSIT, EDA, EDN1, EEF1A1, EEF2, EGR1, EIF2AK2, EIF2AK4, ELANE, ELF1, ELF2, ELF4, ELMO1, ELMO2, ELP1, EMP2, ENDOU, ENPP1, ENPP2, ENPP3, ENPP4, EOMES, EP300, EPPIN, EPRS1, EPX, ERAP1, ERAP2, ERBIN, ERCC1, EREG, ERP44, ESR1, ETS1, EXO1, EXOSC3, EXOSC6, EXOSC9, EZR, F12, F2, F2RL1, FABP5, FADD, FAF2, FAM3A, FAS, FASLG, FBXO9, FBXW11, FCAMR, FCAR, FCER1A, FCER1G, FCER2, FCGR1A, FCGR2A, FCGR2B, FCGR2C, FCGR3A, FCGR3B, FCGRT, FCN1, FCN2, FCN3, FCRL3, FCRL4, FCRLB, FER, FERRY3, FES, FFAR2, FFAR3, FGA, FGB, FGG, FGL2, FGR, FKBP1A, FLG2, FLOT1, FOLR3, FOS, FOXF1, FOXJ1, FOXP1, FOXP3, FPR1, FPR2, FPR3, FRK, FRMPD3, FTH1, FTL, FUCA1, FUCA2, FUT7, FYB1, FYB2, FYN, FZD5, GAA, GAB2, GALNS, GAPDH, GAPT, GAS6, GATA2, GATA3, GBF1, GBP1, GBP2, GBP5, GBP6, GCA, GCH1, GCNT3, GCSAM, GCSAML, GDI2, GEM, GFI1, GGH, GHDC, GLA, GLB1, GLIPR1, GM2A, GMFG, GNL1, GNLY, GNS, GOLGA7, GPATCH3, GPER1, GPI, GPLD1, GPR17, GPR183, GPR32, GPR33, GPR65, GPR84, GPRC5B, GPX1, GRAP, GRAP2, GRB2, GRN, GSDMD, GSN, GSTP1, GTPBP1, GUSB, GYG1, GZMA, GZMB, GZMM, H2BC11, H2BC12, H2BC12L, H2BC21, HAMP, HAVCR2, HBB, HCK, HCST, HEBP2, HERC5, HEXB, HEXIM1, HFE, HGSNAT, HK3, HLA-A, HLA-B, HLA-C, HLA-DMA, HLA-DMB, HLA-DOA, HLA-DOB, HLA-DPA1, HLA-DPB1, HLA-DQA1, HLA-DQA2, HLA-DQB1, HLA-DQB2, HLA-DRA, HLA-DRB1, HLA-DRB3, HLA-DRB4, HLA-DRB5, HLA-E, HLA-F, HLA-G, HLX, HMGB1, HMGB2, HMGB3, HMGN2, HMHB1, HMOX1, HMOX2, HMSD, HP, HPSE, HPX, HRAS, HRG, HRH2, HRNR, HSP90AA1, HSP90AB1, HSP90B1, HSPA1A, HSPA1B, HSPA6, HSPA8, HSPD1, HTN1, HTN3, HUWE1, HVCN1, ICAM1, ICAM2, ICAM3, ICAM4, ICAM5, ICOS, ICOSLG, IDH1, IDO1, IFI16, IFI27, IFI30, IFI35, IFI6, IFIH1, IFIT1, IFIT2, IFIT3, IFIT5, IFITM1, IFITM2, IFITM3, IFNA1, IFNA10, IFNA14, IFNA16, IFNA17, IFNA2, IFNA21, IFNA4, IFNA5, IFNA6, IFNA7, IFNA8, IFNAR1, IFNAR2, IFNB1, IFNE, IFNG, IFNGR1, IFNGR2, IFNK, IFNL1, IFNL2, IFNL3, IFNL4, IFNLR1, IFNW1, IGF1R, IGF2R, IGL, IGLL1, IGLL5, IGSF6, IKBKB, IKBKE, IKBKG, IL10, IL10RB, IL12A, IL12B, IL12RB1, IL13, IL13RA2, IL15, IL16, IL17A, IL17B, IL18, IL18BP, IL18R1, IL18RAP, IL19, IL1A, IL1B, IL1R1, IL1R2, IL1RAP, IL1RN, IL2, IL20RB, IL21, IL23A, IL23R, IL25, IL27, IL27RA, IL2RA, IL2RG, IL3, IL31RA, IL32, IL33, IL33R, IL34, IL36A, IL36B, IL36G, IL36R, IL36RN, IL37, IL38, IL4, IL4R, IL5, IL5RA, IL6, IL6R, IL6ST, IL7, IL7R, IL9, ILF2, IMPDH1, IMPDH2, INAVA, INPP5D, INS, IP6K2, IPO7, IQGAP1, IQGAP2, IRAG2, IRAK1, IRAK1BP1, IRAK2, IRAK3, IRAK4, IRF1, IRF2, IRF3, IRF4, IRF5, IRF6, IRF7, IRF8, IRF9, IRGM, ISG15, ISG20, IST1, ITCH, ITFG2, ITGA4, ITGAD, ITGAL, ITGAM, ITGAV, ITGAX, ITGB1, ITGB2, ITGB7, ITK, ITLN1, ITM2A, JAG1, JAK1, JAK2, JAK3, JAM3, JAML, JCHAIN, JUN, JUP, KARS1, KCMF1, KCNAB2, KCNN4, KDELR1, KDM5D, KDM6B, KIR2DL1, KIR2DL2, KIR2DL3, KIR2DL4, KIR2DS1, KIR2DS2, KIR2DS4, KIR2DS5, KIR3DL1, KIR3DL2, KIR3DS1, KIT, KLHL6, KLK3, KLK5, KLK7, KLRB1, KLRC1, KLRC2, KLRD1, KLRF1, KLRF2, KLRG1, KLRK1, KPNB1, KRAS, KRT1, KRT16, KRT6A, KYNU, LAG3, LAIR1, LAIR2, LAMP1, LAMP2, LAMP3, LAMTOR1, LAMTOR2, LAMTOR3, LAT, LAT2, LAX1, LBP, LCK, LCN2, LCP1, LCP2, LEAP2, LEF1, LEP, LFNG, LGALS1, LGALS3, LGALS9, LGMN, LGR4, LIF, LIG4, LILRA1, LILRA2, LILRA3, LILRA4, LILRA5, LILRA6, LILRB1, LILRB2, LILRB3, LILRB4, LILRB5, LIME1, LIMK1, LOC102723407, LOC102724971, LOXL3, LPCAT1, LPXN, LRG1, LRP1, LRRC14, LRRC7, LRRC70, LSM14A, LST1, LTA, LTA4H, LTB, LTB4R, LTBR, LTF, LY75, LY86, LY9, LY96, LYN, LYST, LYZ, MADCAM1, MAGT1, MALT1, MAN2B1, MANBA, MAP2K4, MAP2K6, MAP2K7, MAP3K1, MAP3K14, MAP3K5, MAP3K7, MAP4K2, MAPK1, MAPK10, MAPK14, MAPK3, MAPK8, MAPK9, MAPKAPK2, MAPKAPK3, MARCO, MASP1, MASP2, MATK, MATR3, MAVS, MBL2, MBP, MCEMP1, MCOLN1, MCOLN2, MED1, MEF2C, MEFV, MFNG, MGAM, MGST1, MICA, MICB, MID1, MID2, MIF, MILR1, MLEC, MLH1, MME, MMP12, MMP2, MMP25, MMP8, MMP9, MNDA, MNX1, MOSPD2, MPO, MR1, MRC1, MRGPRX2, MS4A1, MS4A2, MS4A3, MSH2, MSH6, MSRB1, MST1R, MT2A, MUC1, MUC12, MUC13, MUC15, MUC16, MUC17, MUC19, MUC2, MUC20, MUC21, MUC3A, MUC3B, MUC4, MUC5AC, MUC5B, MUC6, MUC7, MUCL1, MUL1, MVP, MX1, MX2, MYB, MYD88, MYH2, MYL11, MYO10, MYO1C, MYO1G, NAIP, NAPRT, NBEAL2, NBN, NCAM1, NCF1, NCF2, NCF4, NCK1, NCKAP1, NCKAP1L, NCKIPSD, NCOR2, NCR1, NCR2, NCR3, NCR3LG1, NCSTN, NDFIP1, NDUFC2, NECTIN1, NECTIN2, NEDD4, NEU1, NFAM1, NFASC, NFATC1, NFATC2, NFATC3, NFIL3, NFKB1, NFKB2, NFKBIA, NFKBIL1, NGFR, NHLRC3, NIT2, NKX2-3, NLRC3, NLRC4, NLRC5, NLRP1, NLRP10, NLRP2, NLRP2B, NLRP3, NLRP6, NLRP9, NLRX1, NME2, NMI, NOD1, NOD2, NONO, NOP53, NOS2, NOTCH1, NOTCH2, NPC2, NPDC1, NPFF, NPLOC4, NPY5R, NR1D1, NR1H2, NR1H3, NR1H4, NR4A3, NRAS, NRROS, NSD2, NUB1, OAS1, OAS2, OAS3, OASL, OLFM4, OLR1, OPRD1, OPRK1, OPRM1, ORAI1, ORM1, ORM2, ORMDL3, OSCAR, OSM, OSTF1, OTUB1, OTUD7A, OTUD7B, OTULIN, P2RX1, P2RX7, PA2G4, PADI2, PADI4, PAFAH1B2, PAG1, PAK1, PAK2, PAK3, PARK7, PARP14, PARP9, PAWR, PAX5, PAXIP1, PCBP2, PDAP1, PDCD1, PDCD1LG2, PDE12, PDE4B, PDE4D, PDPK1, PDXK, PDZD11, PECAM1, PELI1, PELI2, PELI3, PF4, PF4V1, PFKL, PGAM1, PGC, PGLYRP1, PGLYRP2, PGLYRP3, PGLYRP4, PGM1, PGM2, PGRMC1, PHB1, PHPT1, PI3, PIANP, PIAS1, PIGR, PIK3AP1, PIK3C3, PIK3CA, PIK3CB, PIK3CD, PIK3CG, PIK3R1, PIK3R2, PIK3R4, PIK3R6, PILRA, PILRB, PKHD1L1, PKM, PKN1, PKP1, PLA2G1B, PLA2G2A, PLA2G3, PLA2G6, PLAC8, PLAU, PLAUR, PLCG1, PLCG2, PLCL2, PLD1, PLD2, PLEKHA1, PLEKHO2, PLPP4, PLSCR1, PML, PNMA1, PNP, POLR3A, POLR3B, POLR3C, POLR3D, POLR3E, POLR3F, POLR3G, POLR3H, POLR3K, POU2AF1, POU2F2, PPARG, PPBP, PPIA, PPIE, PPP1R14B, PPP2R3C, PPP3CA, PPP3CB, PPP3R1, PQBP1, PRAM1, PRCP, PRDM1, PRDX1, PRDX4, PRDX6, PRELID1, PRF1, PRG2, PRG3, PRG4, PRKACA, PRKACB, PRKACG, PRKCB, PRKCD, PRKCE, PRKCH, PRKCQ, PRKCZ, PRKD1, PRKD2, PRKDC, PRKRA, PRNP, PROS1, PRSS2, PRSS3, PRTN3, PSAP, PSEN1, PSMA1, PSMA2, PSMA3, PSMA4, PSMA5, PSMA6, PSMA7, PSMA8, PSMB1, PSMB10, PSMB11, PSMB2, PSMB3, PSMB4, PSMB5, PSMB6, PSMB7, PSMB8, PSMB9, PSMC1, PSMC2, PSMC3, PSMC4, PSMC5, PSMC6, PSMD1, PSMD10, PSMD11, PSMD12, PSMD13, PSMD14, PSMD2, PSMD3, PSMD4, PSMD5, PSMD6, PSMD7, PSMD8, PSMD9, PSME1, PSME2, PSME3, PSME4, PSMF1, PSPC1, PSTPIP1, PTAFR, PTEN, PTGDR2, PTGER4, PTGES2, PTK2, PTK2B, PTK6, PTPN1, PTPN11, PTPN2, PTPN22, PTPN6, PTPRB, PTPRC, PTPRJ, PTPRN2, PTPRS, PTX3, PUM1, PUM2, PVR, PVRIG, PXDN, PYCARD, PYDC1, PYDC2, PYGB, PYGL, QPCT, QSOX1, RAB10, RAB14, RAB17, RAB18, RAB24, RAB27A, RAB29, RAB31, RAB37, RAB3A, RAB3D, RAB44, RAB4B, RAB5B, RAB5C, RAB6A, RAB7A, RAB7B, RAB9B, RAC1, RAC2, RAET1E, RAET1G, RAET1L, RAF1, RAG1, RAP1A, RAP1B, RAP2B, RAP2C, RAPGEF1, RARA, RARRES2, RASGRP1, RBCK1, RBM14, RBPJ, RC3H1, RC3H2, REG3A, REG3G, REL, RELA, RELB, RELT, RETN, RFTN1, RFTN2, RFX1, RGCC, RGS1, RHOA, RHOF, RHOG, RIF1, RIGI, RIOK3, RIPK1, RIPK2, RIPK3, RNASE2, RNASE3, RNASE6, RNASE7, RNASE8, RNASEL, RNASET2, RNF125, RNF135, RNF168, RNF19B, RNF31, RNF8, ROCK1, ROMO1, RORA, RORC, RPL13A, RPL30, RPL39, RPS19, RPS27A, RPS3, RPS6, RPS6KA3, RPS6KA5, RSAD2, RUNX1, S100A1, S100A11, S100A12, S100A13, S100A14, S100A7, S100A8, S100A9, S100B, S100P, S1PR4, SAA1, SAMHD1, SAMSN1, SARM1, SASH3, SBNO2, SBSPON, SCAMP1, SCRIB, SDCBP, SDHAF4, SEC14L1, SEC61A1, SECTM1, SELENOS, SELL, SEMA3C, SEMA4A, SEMA4D, SEMA7A, SEMG1, SEMG2, SERINC3, SERINC5, SERPINA1, SERPINA3, SERPINB1, SERPINB10, SERPINB12, SERPINB3, SERPINB4, SERPINB6, SERPINB9, SERPINC1, SERPING1, SETD2, SFPQ, SFTPA1, SFTPA2, SFTPD, SH2D1A, SH2D1B, SH2D6, SHB, SHC1, SHMT2, SIGLEC10, SIGLEC14, SIGLEC15, SIGLEC16, SIGLEC5, SIGLEC7, SIGLEC9, SIN3A, SIRPA, SIRPB1, SIRT1, SIRT2, SIT1, SKAP1, SKAP2, SKP1, SLA, SLA2, SLAMF1, SLAMF6, SLAMF7, SLC11A1, SLC15A4, SLC26A6, SLC27A2, SLC2A3, SLC2A5, SLC30A8, SLC39A10, SLC44A2, SLCO4C1, SLPI, SMAD3, SMAD6, SMAD7, SMPDL3B, SNAP23, SNAP25, SNAP29, SNCA, SNX4, SOCS1, SOCS3, SOCS5, SOS1, SP100, SP2, SPG21, SPINK5, SPN, SPNS2, SPON2, SPPL2A, SPPL2B, SPPL3, SPTAN1, SRC, SRMS, SRP14, SRPK1, SRPK2, SSC5D, ST6GAL1, STAP1, STAR, STAT1, STAT2, STAT3, STAT5B, STAT6, STBD1, STING1, STK10, STK11, STK11IP, STOM, STOML2, STX4, STX7, STXBP1, STXBP2, STXBP3, STYK1, SUMO1, SUPT6H, SURF4, SUSD2, SUSD4, SVIP, SWAP70, SYK, SYNCRIP, SYNGR1, TAB1, TAB2, TAB3, TANK, TAP1, TAP2, TAPBP, TARM1, TBC1D10C, TBK1, TBKBP1, TBX21, TCF12, TCF7, TCIM, TCIRG1, TCN1, TEC, TENM1, TESPA1, TFE3, TFEB, TFRC, TGFB1, TGFB2, TGFB3, TGFBR3, THBS1, THEMIS, THEMIS2, THOC1, THY1, TICAM1, TICAM2, TIMP2, TINAG, TINAGL1, TIPE2, TIRAP, TKFC, TLR1, TLR10, TLR2, TLR3, TLR4, TLR5, TLR6, TLR7, TLR8, TLR9, TMBIM1, TMC6, TMEM179B, TMEM63A, TMIGD2, TMT1A, TNF, TNFAIP1, TNFAIP3, TNFAIP6, TNFRSF10A, TNFRSF10B, TNFRSF10C, TNFRSF10D, TNFRSF11A, TNFRSF11B, TNFRSF13B, TNFRSF13C, TNFRSF14, TNFRSF17, TNFRSF18, TNFRSF1A, TNFRSF1B, TNFRSF21, TNFRSF25, TNFRSF4, TNFRSF6B, TNFRSF8, TNFRSF9, TNFSF10, TNFSF11, TNFSF12, TNFSF12-TNFSF13, TNFSF13, TNFSF13B, TNFSF14, TNFSF15, TNFSF18, TNFSF4, TNFSF8, TNFSF9, TNIP1, TNIP2, TNIP3, TNK1, TNK2, TOLLIP, TOM1, TP53BP1, TRA, TRAF2, TRAF3, TRAF3IP2, TRAF6, TRAFD1, TRAPPC1, TRAT1, TRB, TREM1, TREM2, TREML1, TREML2, TREML4, TRIL, TRIM10, TRIM11, TRIM13, TRIM14, TRIM15, TRIM21, TRIM22, TRIM25, TRIM26, TRIM27, TRIM28, TRIM31, TRIM32, TRIM34, TRIM35, TRIM38, TRIM4, TRIM5, TRIM56, TRIM59, TRIM6, TRIM62, TRIM68, TRIM8, TRPM2, TRPM4, TSC1, TSPAN14, TSPAN6, TTR, TUBB, TUBB4B, TXK, TXNDC5, TYK2, TYRO3, TYROBP, UBA52, UBASH3A, UBB, UBC, UBD, UBE2D1, UBE2D2, UBE2D3, UBE2K, UBE2N, UBE2V1, UBQLN1, UBR4, UFD1, ULBP1, ULBP2, ULBP3, UNC13D, UNC93B1, UNG, USP17L2, USP18, VAMP2, VAMP7, VAMP8, VAPA, VAT1, VAV1, VAV2, VAV3, VCAM1, VCL, VCP, VIPR1, VNN1, VPREB1, VPREB3, VPS35L, VSIG4, VTCN1, VTN, WAS, WASF2, WASHC1, WASL, WDFY1, WIPF1, WIPF2, WIPF3, WNT5A, XAF1, XBP1, XCL1, XCL2, XIAP, XRCC5, XRCC6, YES1, YPEL5, YTHDF2, ZAP70, ZBP1, ZBTB1, ZC3HAV1, ZEB1, ZFPM1, ZNF683, ZP3, ZP4
Column: 12974_2018_1187_MOESM3_ESM.xlsx-Sheet1-Gene
Caption: 2112 genes were found to be involved in immune responses in humans (Additional file **3**)  Table S1. Immune response-related gene-Amigo 2. (XLSX 71 kb)

Genes (20): ABRACL, BCL2A1, CFB, CIDEB, COQ10B, FMNL1, GCH1, GCLM, HK3, JAK3, LACTB, LILRB3, MAP3K8, NAMPT, RILPL2, RNF149, S100A8, TIFA, TSPAN2, UAP1
Column: 12974_2018_1187_MOESM2_ESM.xlsx-Sheet1-Table_S6_20_Genes_most_significantly_positively_and_negatively_correlated_to_PTPN2
Caption: To explore the main biological signatures of PTPN**2**  Table S6. 20 genes most positive and negative significantly correlated to PTPN2 (XLSX 9 kb)

Genes (19): ANKRD13B, APC2, BCAN, DLL1, DSCAML1, EFS, GAREM2, LRP4, MTSS2, MYO10, OLIG2, PHLPP1, PHYHIPL, RFTN2, SEMA6A, SOX8, TCF12, TNRC6C, ZDHHC22
Column: 12974_2018_1187_MOESM2_ESM.xlsx-Sheet1-Unnamed_1
Caption: To explore the main biological signatures of PTPN**2**  Table S6. 20 genes most positive and negative significantly correlated to PTPN2 (XLSX 9 kb)

Genes (20): ADPGK, CAPZA1, CASP4, CTSC, DOK3, FCER1G, FCGR2A, FCGR3A, GPR65, IFI30, KYNU, MBD2, MSR1, MYCBP, RAC2, S100A11, SERPINA1, TNFAIP8, TYMP, VAMP8
Column: 12974_2018_1187_MOESM2_ESM.xlsx-Sheet1-Unnamed_2
Caption: To explore the main biological signatures of PTPN**2**  Table S6. 20 genes most positive and negative significantly correlated to PTPN2 (XLSX 9 kb)

Genes (20): ADGRL1, ATP9A, CASKIN1, CRY2, CTIF, FLRT1, GABBR1, KCNIP2, LRP4, MAPT, MTSS2, NRXN2, PIP4K2B, SLC6A1, SRGAP3, TERF2, TMOD2, TOM1L2, TUB, ZDHHC22
Column: 12974_2018_1187_MOESM2_ESM.xlsx-Sheet1-Unnamed_3
Caption: To explore the main biological signatures of PTPN**2**  Table S6. 20 genes most positive and negative significantly correlated to PTPN2 (XLSX 9 kb)

Paper: PMC5953404
